Gene lists read by software from the paper's tables and supplementary files (Rummagene). Names were converted to human gene symbols, whatever the organism studied; row order is not kept.

Genes (8): APC, BMPR2, FBXW7, MLH1, PIK3CA, PIK3R1, PTEN, SMAD2
Column: supp_mdw060_mdw060supp_table2.xlsx-Potential_Driver_Mutations-hugo; supp_mdw060_mdw060supp_table2.xlsx-Potential_Driver_Mutations-ensid
Caption: Supplementary Data

Genes (1895): A1BG, A2M, AARS1, ABCA13, ABCA2, ABCA4, ABCC10, ABCC12, ABCC2, ABCC5, ABCC6, ABCG5, ABHD5, ABTB1, ACAP2, ACSBG1, ACSF2, ACSS3, ACTB, ACTL7A, ACTL8, ACTN2, ACTR1A, ACVR2A, ACVRL1, ADAD1, ADAM10, ADAM15, ADAM21, ADAM28, ADAM30, ADAMTS12, ADAMTS4, ADAMTS6, ADAMTSL1, ADARB2, ADCK5, ADCY4, ADD3, ADGRB1, ADGRB2, ADGRD1, ADGRE2, ADGRG1, ADGRG7, ADGRL1, ADGRV1, ADH4, ADTRP, AFAP1, AFF1, AGAP4, AGFG1, AGO2, AGTR1, AGXT2, AHI1, AK5, AK7, AKAP12, AKAP17A, AKAP8L, AKAP9, AKR1B1, AKTIP, ALAS2, ALDH18A1, ALDH1A2, ALK, ALMS1, ALPG, ALPI, ALPP, AMER1, AMER3, AMFR, AMIGO1, AMOTL2, AMZ2, ANAPC1, ANAPC7, ANKEF1, ANKMY1, ANKRD13D, ANKRD26, ANKRD27, ANKRD35, ANKRD36, ANKRD36C, ANKRD44, ANKRD54, ANKRD6, ANO1, ANO2, ANO3, ANO5, AP3B1, AP3D1, APBA2, APC, APEH, API5, APOB, APOBR, APOM, AR, ARAF, ARAP3, ARB2A, AREL1, ARFGAP1, ARFGAP3, ARFRP1, ARHGAP22, ARHGAP28, ARHGAP33, ARHGAP45, ARHGAP5, ARHGEF12, ARHGEF18, ARHGEF2, ARHGEF26, ARHGEF33, ARHGEF5, ARID1A, ARID1B, ARID2, ARID3A, ARL11, ARMC1, ARMC3, ARMC5, ARMCX2, ARSA, ARSD, ARSG, ARSJ, ARVCF, ASAP1, ASAP2, ASB2, ASCC3, ASH1L, ASPH, ASPM, ASXL1, ATAD5, ATG2A, ATG9A, ATM, ATOSB, ATP12A, ATP13A3, ATP2B1, ATP2B4, ATP5MK, ATP6V1C2, ATP7A, ATP8A1, ATPSCKMT, ATXN1, ATXN2, AVIL, AXIN2, AZIN1, B3GALNT2, B3GALT6, B3GAT1, B3GAT2, B4GALNT3, B4GALNT4, BAHCC1, BAX, BAZ1B, BAZ2A, BBS12, BCL10, BCL3, BCLAF1, BDP1, BEND7, BEX3, BICRAL, BKGD, BMP2K, BMP5, BMP8A, BMPER, BMPR2, BPI, BPNT1, BPTF, BRAT1, BRCA2, BRPF3, BRSK1, BRWD1, BSN, BTRC, BUD31, BZW1, C12orf43, C12orf76, C19orf33, C1RL, C1S, C20orf96, C2CD2L, C2CD4C, C3orf38, C3orf80, C4BPA, C6orf132, C6orf15, C6orf89, CA1, CAAP1, CABLES2, CACHD1, CACNA1B, CACNA1C, CACNA1D, CACNA1E, CACNA1G, CACNA1H, CACNA2D1, CACNA2D2, CACNB1, CACNB4, CACNG6, CALD1, CALHM5, CAMK2B, CAMKK2, CAMKV, CAMSAP2, CAMSAP3, CAMTA1, CAMTA2, CAND2, CAPN8, CAPN9, CAPZA2, CAPZB, CARD9, CASK, CASTOR1, CAVIN3, CBL, CBLN3, CBX5, CC2D1A, CCAR1, CCBE1, CCDC102B, CCDC116, CCDC12, CCDC127, CCDC141, CCDC15, CCDC152, CCDC158, CCDC160, CCDC175, CCDC66, CCDC7, CCDC73, CCDC88A, CCDC88B, CCDC9, CCNB3, CCNE1, CCR5, CCR6, CCSER1, CCT7, CCT8L2, CD109, CD163, CD180, CD209, CD46, CD58, CD6, CD7, CD81, CD82, CDC20, CDC25A, CDC42BPA, CDC42BPG, CDC42EP1, CDC7, CDCA7L, CDCP2, CDH16, CDH17, CDH5, CDH6, CDK10, CDK13, CDK9, CDKN2A, CDKN2B, CDPF1, CDRT15L2, CDS1, CEACAM18, CECR2, CELSR2, CEMIP, CENPC, CEP290, CEP295, CEP350, CEP57, CES4A, CFAP20DC, CFAP43, CFAP65, CFAP69, CFAP97, CFHR5, CHAD, CHAT, CHD2, CHD4, CHD6, CHD7, CHD8, CHD9, CHGA, CHGB, CHM, CHPT1, CHRD, CHRM1, CHRM3, CHRM4, CHRNA4, CHRNG, CHST15, CHST2, CHST3, CIC, CILP, CIMAP1B, CIMIP2A, CIT, CKAP2, CKAP5, CLASRP, CLCA4, CLDN14, CLEC2D, CLEC4A, CLIP2, CLRN1, CLSTN1, CLSTN3, CMYA5, CNGB1, CNNM2, CNTLN, CNTNAP2, CNTNAP3, CNTRL, COBL, COIL, COL16A1, COL1A2, COL21A1, COL27A1, COL5A1, COL6A2, COL7A1, COL8A1, COLGALT2, COPS6, COQ2, COX6A2, COX7A2, COXFA4L2, CPEB2, CPEB4, CPQ, CPSF1, CPSF4, CPT1A, CPT1C, CPXM1, CR1, CR2, CRAMP1, CRB2, CRH, CROCC, CRTC1, CRYBG2, CRYBG3, CRYGS, CSDC2, CSF1R, CSMD1, CTNND1, CTSA, CTU1, CUBN, CUEDC1, CWF19L2, CXADR, CXCR2, CXXC1, CXorf38, CYFIP2, CYGB, CYLC1, DAAM2, DAB2IP, DAP3, DAPK1, DAPK3, DAZAP2, DCAF1, DCAF11, DCAF6, DCBLD2, DCC, DCT, DCTN4, DCXR, DDX10, DDX3X, DDX60, DDX60L, DECR2, DEFA4, DEFB108B, DEFB135, DENND4C, DENND5A, DEPDC5, DERL3, DGAT2, DHRS9, DHX32, DHX34, DHX9, DIDO1, DISP1, DKK4, DLC1, DLEC1, DLGAP2, DMPK, DMRT1, DMXL2, DNAH14, DNAH17, DNAH2, DNAH3, DNAH6, DNAH8, DNAJC8, DNASE1L1, DNER, DNM1, DOCK1, DOCK10, DOCK3, DOCK4, DOCK7, DOK3, DRC3, DRD1, DSCC1, DSE, DSG4, DST, DSTN, DTNB, DUOX1, DUSP28, DUSP4, DUSP8, DUSP9, DYNC1I1, DYNC2H1, DYNC2I2, DYNLT5, DYRK1B, DYRK3, DYSF, DZANK1, DZIP1L, E2F1, EAF2, EBF4, ECHDC3, EDARADD, EFCAB12, EFEMP1, EFHC1, EGR2, EHD1, EHD2, EIF2A, EIF2AK1, EIF2AK2, EIF2D, EIF3J, EIF4ENIF1, ELF4, ELK3, ELOA, ELP2, EMILIN2, EML5, EML6, ENGASE, ENPEP, ENPP2, EP300, EP400, EPB41, EPB41L1, EPB41L3, EPB41L4B, EPB42, EPG5, EPHA10, EPHA2, EPHA4, EPHB6, EPHX3, EPN2, EPN3, EPX, ERBB2, ERBB4, ERCC6, ERG, ERLIN1, ERVW-1, ESRRA, EVC, EWSR1, EXD3, EXOC2, EXOC3L1, EXOC3L4, EXOSC10, EYS, F13B, F7, F8, FAF1, FAM111B, FAM135A, FAM13C, FAM178B, FAM181A, FAM193A, FAM194C, FAM20A, FAM220A, FAM81B, FAM91A1, FAM9A, FANCB, FANCM, FARP1, FAT1, FAT3, FAT4, FBLN2, FBN1, FBN3, FBRSL1, FBXL16, FBXO21, FBXO25, FBXO32, FBXO34, FBXW7, FCER1A, FCGR2B, FCHO2, FERMT2, FFAR2, FGF12, FGF13, FGF18, FGF2, FGFR2, FGFRL1, FHDC1, FHOD1, FIGN, FIGNL1, FIP1L1, FKBP1B, FKTN, FLG, FLG2, FLNA, FMN2, FMNL3, FMO4, FNDC3B, FNIP1, FOCAD, FOXC2, FOXD2, FOXE1, FOXK2, FOXP3, FOXRED2, FPGS, FRAS1, FRAT1, FRMD4A, FRMPD1, FRMPD2, FRMPD3, FRRS1L, FRZB, FSCN3, FSIP2, FUBP3, FXR2, FZD8, G0S2, G6PC3, GABARAPL2, GABBR1, GABRD, GABRG2, GABRR2, GAL3ST2, GALNT18, GALNTL6, GAREM1, GARIN4, GAS2L2, GAS2L3, GAS7, GATAD2A, GBA2, GCC2, GCGR, GCNA, GCNT2, GDAP1L1, GDF10, GDF2, GDPD5, GFAP, GFI1B, GFM2, GFRA4, GGA3, GIGYF1, GIMAP5, GIN1, GIPC1, GIT2, GJA3, GJB2, GLI1, GLI2, GLI3, GLRA2, GLRA3, GLYCTK, GLYR1, GMIP, GNAS, GNAT1, GNB3, GNG3, GNPTAB, GOLGA2, GOLGA6L1, GOLGA6L2, GON4L, GP5, GPAM, GPATCH1, GPHRA, GPR150, GPR158, GPR179, GPR45, GPR68, GPRC5C, GREB1L, GREM2, GRHL3, GRID2, GRIK2, GRIN2A, GRIN2B, GRIN2C, GRIN2D, GRIN3B, GSC, GSE1, GTF3C1, GTF3C2, GTF3C4, GYG2, GYS1, H1-8, H2BC17, H2BC26, H3-5, H4C1, HAPLN1, HAUS7, HBS1L, HCN1, HCN2, HCN3, HDAC11, HDAC6, HDAC9, HDHD5, HEATR3, HEATR5B, HECTD2, HECTD4, HECW2, HEPACAM, HERC1, HERC2, HERC5, HERPUD1, HERPUD2, HGD, HGSNAT, HHIPL1, HIP1R, HIPK1, HIPK2, HIVEP1, HIVEP2, HK2, HMG20B, HMGCS1, HMGXB3, HMGXB4, HMMR, HNRNPR, HOMEZ, HOXD11, HOXD8, HS3ST6, HSD11B1L, HSF4, HSP90AA1, HSPA12B, HSPB8, HSPG2, HTRA1, HTRA3, HUWE1, ICAM3, ICOS, IER5L, IFNB1, IFNGR1, IFT52, IFT56, IGDCC4, IGF2R, IGSF10, IGSF9, IKBKB, IL13RA1, IL17RE, IL1RAPL1, ILF3, IMPDH1, INA, INAVA, ING2, INHBC, INO80, INPP5E, INPPL1, INSYN2B, INTS1, INTS11, IPO11, IPO13, IPO5, IQCE, IQSEC2, IRAG2, IRAK4, IRF3, IRS2, IRS4, IRX5, ISLR2, ISY1, ITGA11, ITGB2, ITPKA, ITPR1, ITPR3, IWS1, IYD, JADE3, JAK1, JARID2, JCAD, JMJD7-PLA2G4B, JUND, KALRN, KANK1, KAT2A, KAT5, KAT6A, KBTBD3, KBTBD4, KCNC4, KCNG1, KCNJ14, KCNK15, KCNQ1, KCNQ5, KCTD15, KDM2A, KDM4D, KDM8, KDR, KIAA0586, KIAA1210, KIAA1217, KIAA1614, KIF14, KIF18A, KIF18B, KIF26B, KIF4A, KIF5C, KIF6, KIFC3, KIRREL2, KLHL1, KLHL25, KLHL29, KLHL9, KLRF1, KLRK1, KMO, KMT5C, KNCN, KNDC1, KNL1, KNTC1, KRI1, KRT13, KRT25, KRT27, KRT3, KRT4, KRT6C, KRT74, KRT75, KRT77, KRTAP25-1, KRTAP29-1, KRTAP4-9, L1CAM, L3MBTL4, LAMA5, LAMB1, LAMB2, LAMB3, LAMB4, LAMC3, LBX1, LCLAT1, LCOR, LCP1, LEFTY2, LETM1, LGI4, LGMN, LHPP, LIF, LIG3, LILRA3, LILRA4, LILRB1, LIMCH1, LIN7C, LMO7, LMTK1, LNX1, LONRF2, LOXHD1, LPA, LPCAT2, LPP, LRATD2, LRCH4, LRFN5, LRGUK, LRIG3, LRP1, LRP11, LRP1B, LRP8, LRPPRC, LRRC15, LRRC27, LRRC31, LRRC7, LRRC73, LRRC75A, LRRC75B, LRRIQ1, LRRK2, LRRTM4, LRTM1, LRWD1, LTBP2, LUZP4, LY6G6F, LY75, LYZL2, LZTS2, MACC1, MACO1, MACROH2A2, MAEA, MAEL, MAGEE2, MAGEH1, MAGIX, MALRD1, MAMDC4, MAML1, MAML3, MAOA, MAP1A, MAP2K4, MAP3K1, MAP7D1, MAP9, MAPKBP1, MAPRE3, MARCHF1, MARCHF10, MARCHF9, MARVELD3, MAS1L, MAZ, MBD6, MBP, MBTPS1, MBTPS2, MC4R, MCAM, MCF2L, MCIDAS, MCM3AP, MCM4, MCM7, MDC1, MDFIC, MDGA2, MDN1, MED13, MED13L, MED22, MEGF8, MEIS1, METTL13, MFSD2A, MGAT5, MICALL2, MICOS13, MIDEAS, MIEF2, MINAR1, MINDY1, MIOS, MITD1, MKRN3, MKS1, MLC1, MLH1, MLH3, MLLT10, MLLT11, MLST8, MMEL1, MMP13, MMP15, MMP17, MMP21, MMP8, MMRN2, MORC3, MORN1, MOV10L1, MPI, MRE11, MRGPRF, MROH6, MRPL15, MRPL2, MSH3, MSH6, MSLN, MSS51, MSTN, MTA2, MTARC2, MTCL1, MTCL2, MTCL3, MTFMT, MTHFD2L, MTOR, MTR, MTUS2, MUC16, MUC2, MUC4, MVD, MXRA8, MYBPC1, MYBPC2, MYEF2, MYH11, MYH14, MYH6, MYH7, MYL5, MYO15A, MYO16, MYO18A, MYO6, MYOZ1, MYT1, MZF1, NAAA, NAALADL1, NACA, NACAD, NACC2, NAGA, NAGS, NALCN, NAP1L1, NAP1L2, NAP1L5, NARF, NBEAL2, NBN, NCAN, NCAPD3, NCBP1, NCKAP5, NCMAP, NCOA4, NCOA5, NCOA7, NCR1, NDE1, NDST1, NDUFA12, NDUFS1, NEB, NECTIN3, NEDD4L, NELFE, NELL1, NEU2, NEU4, NEURL1B, NEUROD6, NFASC, NFATC1, NFE2L3, NFKB2, NFKBIA, NFKBIL1, NGF, NHSL1, NHSL2, NIBAN2, NIFK, NINL, NIPBL, NKAPL, NKD2, NKX1-1, NLGN4X, NLRC5, NLRP14, NLRP6, NMNAT1, NMRK2, NOP14, NOP58, NOS1AP, NOS3, NOSTRIN, NOTCH1, NOTCH2, NOTCH3, NOVA2, NPAS1, NPAS3, NPAT, NPC1, NPC1L1, NPHS1, NPHS2, NPRL2, NR4A1, NRG1, NRSN1, NSD1, NSD2, NTRK3, NUDT17, NUDT7, NUP107, NUP133, NUP153, NUP188, NVL, NXN, NXNL1, NYNRIN, OBI1, OBSCN, OCIAD2, ODAD2, OGA, OIT3, OLFM1, ONECUT3, OPN3, OR1A2, OR4D9, OR4M2, OR4N2, OR4N5, OR51A7, OR51B2, OR52D1, OR52E6, OR52N5, OR5H1, OR6P1, ORC3, OSBP2, OSBPL11, OSBPL1A, OSBPL3, OSGEPL1, OSGIN1, OSGIN2, OTOF, OTOG, OTOGL, OTOP1, OTX2, OVGP1, P2RX2, P2RY1, P4HB, PAAF1, PABPC4, PAK5, PALM, PALM2AKAP2, PANK2, PARD3B, PARN, PARP10, PARP6, PASK, PATJ, PATZ1, PBX4, PCARE, PCBP3, PCDH10, PCDH11X, PCDH17, PCDH20, PCDH8, PCDHA1, PCDHA10, PCDHA12, PCDHA8, PCDHA9, PCDHB13, PCDHB6, PCDHB8, PCM1, PCNT, PCSK4, PCSK9, PCYT2, PDE2A, PDE4DIP, PDE8B, PDLIM5, PDLIM7, PDZD2, PDZD7, PEAK1, PFKFB3, PFKL, PGBD4, PGLYRP2, PGM1, PHF2, PHKB, PHLDB1, PHLDB3, PHLPP1, PHRF1, PIF1, PIGB, PIGG, PIGO, PIGQ, PIGV, PIH1D1, PIK3C2G, PIK3CA, PIK3R1, PIK3R2, PITPNM2, PIWIL1, PJA1, PKD1L1, PKHD1L1, PKP1, PLAAT4, PLAGL2, PLAT, PLCD3, PLD3, PLEC, PLEK2, PLEKHA7, PLEKHG3, PLEKHG7, PLEKHH3, PLK2, PLP2, PLPP4, PLVAP, PLXNA1, PLXNA2, PLXNA3, PLXNB1, PMF1, PMM2, PMS1, PNO1, PNPLA4, PNPLA7, PNPLA8, POC1B, PODN, POGLUT3, POLD1, POLN, POLQ, POLR3E, POLRMT, POM121C, POU2AF2, POU2F2, POU6F1, PPFIA3, PPFIBP2, PPIAL4G, PPIG, PPL, PPM1B, PPP1R12C, PPP1R2, PPP1R3F, PPP2R2B, PPP2R2C, PPP2R5E, PRAM1, PRAMEF12, PRB4, PRDM1, PRDM12, PRDM15, PRDM2, PRDX3, PREX1, PRF1, PRKAG2, PRKCE, PRKCG, PRKCQ, PRKCZ, PRKD2, PRND, PROK2, PROX1, PRPF38A, PRPF4, PRPF6, PRR14L, PRR32, PRR33, PRR35, PRRC2A, PRRC2C, PRRG1, PRSS37, PRSS50, PRUNE2, PSG6, PSMC1, PSMC3, PSMD1, PSMD11, PSME2, PTAFR, PTEN, PTER, PTGES2, PTK2B, PTK7, PTPN1, PTPN23, PTPN4, PTPRCAP, PTPRE, PTPRZ1, PXDNL, PXN, PYGM, RAB33B, RAB35, RAB3GAP1, RAB3GAP2, RAB9A, RALGAPA1, RALGAPA2, RALY, RAPGEF2, RAPGEF3, RASA1, RASA3, RASD1, RASGRP3, RASIP1, RB1, RBFOX3, RBL2, RBM19, RBM25, RBM28, RBM47, RBMXL2, RBPJ, RCBTB2, RCSD1, RDH12, REV3L, RFFL, RFPL3, RFX2, RGMA, RGPD3, RGS13, RGS19, RGS3, RGS9BP, RHBDD1, RHBDL1, RHOF, RIC1, RING1, RMP64, RNASEL, RNF123, RNF128, RNF220, RNF31, RNF5, RNFT2, ROR2, RP2, RPGRIP1L, RPL10, RPL22, RPP38, RPRD2, RPS16, RPS28, RPTOR, RPUSD4, RREB1, RRP8, RSBN1, RSBN1L, RSF1, RSPH6A, RSPO3, RTN3, RTN4R, RTN4RL1, RTP1, RUFY3, RUVBL1, RXRA, RYK, RYR3, S100A11, SAA2, SACK1E, SACK1F, SALL2, SAMD5, SAMM50, SAMSN1, SBF2, SBK1, SBNO2, SCAMP3, SCARF1, SCLT1, SCLY, SCN10A, SCN11A, SCN5A, SCN7A, SCN9A, SCNM1, SCNN1G, SCRN2, SCUBE1, SCUBE2, SDHB, SDK1, SDK2, SEC14L3, SEC14L4, SEC16A, SEC22C, SEC31A, SEC63, SEL1L, SEMA6B, SENP1, SEPTIN1, SERBP1, SESN2, SETD1B, SETD2, SETDB1, SETX, SF3B3, SGSM3, SH2D5, SH2D7, SH3D19, SH3PXD2B, SH3TC1, SHANK3, SHPRH, SIGLEC1, SIRPD, SIX2, SKOR1, SLC12A4, SLC12A8, SLC14A2, SLC15A1, SLC16A11, SLC16A13, SLC17A2, SLC18A2, SLC1A3, SLC1A4, SLC1A5, SLC23A1, SLC23A2, SLC25A14, SLC25A29, SLC25A38, SLC25A39, SLC25A48, SLC26A5, SLC26A6, SLC26A8, SLC26A9, SLC27A1, SLC2A5, SLC30A7, SLC30A9, SLC35A2, SLC39A10, SLC3A2, SLC43A1, SLC45A1, SLC47A1, SLC4A10, SLC4A3, SLC4A4, SLC60A1, SLC67A2, SLC6A8, SLC71A1, SLC7A10, SLC8A2, SLC9A3, SLC9A4, SLCO2B1, SLCO3A1, SLFN12L, SLFNL1, SLIT2, SLIT3, SLITRK4, SMAD2, SMARCA2, SMCHD1, SMPDL3A, SMYD1, SNAI1, SNAI2, SNAP47, SND1, SNURF, SNX20, SNX21, SOBP, SORBS1, SORL1, SOST, SOWAHA, SOWAHB, SOX10, SOX11, SOX30, SP110, SPANXN1, SPATA13, SPATA2L, SPATA31D1, SPATA31G1, SPATA45, SPATC1, SPEN, SPINT1, SPIRE1, SPRED3, SPRY2, SPTAN1, SPTBN2, SPTBN4, SPTSSB, SPTY2D1, SRCAP, SREBF1, SRFBP1, SRGAP3, SRMS, SRP68, SRP72, SRRM2, SRRT, SSC5D, SSTR4, ST18, ST3GAL6, ST7, STAB1, STAB2, STAG1, STAM, STAMBPL1, STARD7, STARD9, STIP1, STK31, STK38L, STRN4, STX2, STXBP5, SULF1, SULT1B1, SULT1E1, SULT6B1, SVEP1, SVIL, SYBU, SYNCRIP, SYNE1, SYNE2, SYNGAP1, SYNGR3, SYNJ2, SYNM, SYT15, SYT4, SYT8, TACC2, TACR2, TAF15, TAF1C, TAF2, TAF6, TALDO1, TANC1, TAOK2, TARBP1, TARS2, TARS3, TAS1R1, TAS2R5, TASOR, TBC1D10A, TBC1D22A, TBC1D5, TBC1D9, TBL1X, TBX15, TBXA2R, TCEA1, TCERG1, TCF3, TCP11, TCTN2, TDRD3, TDRD6, TECPR2, TELO2, TENM4, TENT5C, TESPA1, TET2, TEX36, TFDP1, TFEC, TGIF1, TGM2, THOC5, THSD4, THYN1, TIAM1, TICAM1, TIMP3, TLR6, TLX2, TMCC2, TMED1, TMEFF2, TMEM121, TMEM132A, TMEM132B, TMEM164, TMEM183A, TMEM184A, TMEM190, TMEM39B, TMEM47, TMEM63C, TMEM9, TMEM92, TMPO, TNFSF9, TNK2, TNN, TNP2, TNPO3, TNRC18, TNRC6B, TNS1, TNS2, TNXB, TOP3A, TOR1B, TOX3, TP53, TPCN1, TPCN2, TPO, TRAF3IP2, TRAF7, TRAK1, TRAP1, TREML2, TREX2, TRIM17, TRIM25, TRIM3, TRIM37, TRIM45, TRIM48, TRIM64C, TRIO, TRIOBP, TRMT10C, TRPC3, TRPC4, TRPM6, TRPV1, TRPV4, TSC22D1, TSHZ3, TSKS, TSLIG3C, TSNARE1, TSPAN5, TSPYL5, TTC21A, TTC28, TTC3, TTC34, TTC6, TTC7A, TTLL11, TTLL12, TTN, TUBA8, TUBB, TUT7, TXLNB, TXNRD2, UBASH3B, UBE2O, UBE4B, UBQLN3, UBR4, UBR5, UCHL5, UCK2, UFL1, UGGT1, UGGT2, UHMK1, UHRF1, UMOD, UNC45A, UNC79, UPF3B, URGCP, USF3, USHBP1, USP1, USP10, USP14, USP19, USP24, USP28, USP35, USP39, USP46, USP9X, UST, UTP20, VAV2, VCAN, VCL, VCPIP1, VIL1, VIM, VIRMA, VKORC1, VPS13B, VPS13C, VPS13D, VRK2, VSIG2, VSIG8, VWA7, WBP1L, WDFY3, WDPCP, WDR45, WDR87, WHR1, WNK2, WNK4, WNT16, WRAP53, WRAP73, WWC3, WWP1, XAF1, XKR6, XKR8, XRN2, XYLT1, XYLT2, YARS1, YIF1A, YY1, ZAN, ZBED1, ZBTB11, ZBTB20, ZBTB21, ZBTB38, ZBTB4, ZBTB6, ZC3H12B, ZCCHC8, ZEB2, ZFHX2, ZFHX3, ZFP37, ZFP57, ZFP64, ZFP69B, ZFR2, ZFYVE26, ZGLP1, ZIC1, ZIC2, ZIC3, ZKSCAN4, ZMIZ2, ZMYM3, ZMYM5, ZMYND8, ZNF106, ZNF121, ZNF197, ZNF223, ZNF236, ZNF248, ZNF250, ZNF266, ZNF280D, ZNF30, ZNF320, ZNF365, ZNF366, ZNF407, ZNF414, ZNF417, ZNF420, ZNF433, ZNF442, ZNF445, ZNF469, ZNF484, ZNF512B, ZNF513, ZNF516, ZNF534, ZNF568, ZNF570, ZNF577, ZNF583, ZNF606, ZNF608, ZNF618, ZNF66, ZNF667, ZNF70, ZNF710, ZNF714, ZNF780B, ZNF790, ZNF8, ZNF800, ZNF831, ZNF837, ZNF90, ZNHIT2, ZNRF3, ZP1, ZSCAN23, ZSCAN29, ZSCAN31, ZSCAN5C, ZSWIM9, ZWILCH
Column: supp_mdw060_mdw060supp_table2.xlsx-Biopsy_SNVs_and_Indels-hugo
Caption: Supplementary Data

Genes (1879): A1BG, A2M, AARS1, ABCA13, ABCA2, ABCA4, ABCC10, ABCC12, ABCC2, ABCC5, ABCC6, ABCG5, ABHD5, ABTB1, ACAP2, ACSBG1, ACSF2, ACSS3, ACTB, ACTL7A, ACTL8, ACTN2, ACTR1A, ACVR2A, ACVRL1, ADAD1, ADAM10, ADAM15, ADAM21, ADAM28, ADAM30, ADAMTS12, ADAMTS4, ADAMTS6, ADAMTSL1, ADARB2, ADCK5, ADCY4, ADD3, ADGRB1, ADGRB2, ADGRD1, ADGRE2, ADGRG1, ADGRG7, ADGRL1, ADGRV1, ADH4, ADTRP, AFAP1, AFF1, AGAP4, AGFG1, AGO2, AGTR1, AGXT2, AHI1, AK5, AK7, AKAP12, AKAP17A, AKAP8L, AKAP9, AKR1B1, AKTIP, ALAS2, ALDH18A1, ALDH1A2, ALK, ALMS1, ALPG, ALPI, ALPP, AMER1, AMER3, AMFR, AMIGO1, AMOTL2, AMZ2, ANAPC1, ANAPC7, ANKEF1, ANKMY1, ANKRD13D, ANKRD26, ANKRD27, ANKRD35, ANKRD36, ANKRD36C, ANKRD44, ANKRD54, ANKRD6, ANO1, ANO2, ANO3, ANO5, AP3B1, AP3D1, APBA2, APC, APEH, API5, APOB, APOBR, APOM, AR, ARAF, ARAP3, ARB2A, AREL1, ARFGAP1, ARFGAP3, ARFRP1, ARHGAP22, ARHGAP28, ARHGAP33, ARHGAP45, ARHGAP5, ARHGEF12, ARHGEF18, ARHGEF2, ARHGEF26, ARHGEF33, ARHGEF5, ARID1A, ARID1B, ARID2, ARID3A, ARL11, ARMC1, ARMC3, ARMC5, ARMCX2, ARSA, ARSD, ARSG, ARSJ, ARVCF, ASAP1, ASAP2, ASB2, ASCC3, ASH1L, ASPH, ASPM, ASXL1, ATAD5, ATG2A, ATG9A, ATM, ATOSB, ATP12A, ATP13A3, ATP2B1, ATP2B4, ATP5MK, ATP6V1C2, ATP7A, ATP8A1, ATPSCKMT, ATXN1, ATXN2, AVIL, AXIN2, AZIN1, B3GALNT2, B3GALT6, B3GAT1, B3GAT2, B4GALNT3, B4GALNT4, BAX, BAZ1B, BAZ2A, BBS12, BCL10, BCL3, BCLAF1, BDP1, BEND7, BEX3, BICRAL, BKGD, BMP2K, BMP5, BMP8A, BMPER, BMPR2, BPI, BPNT1, BPTF, BRAT1, BRCA2, BRPF3, BRSK1, BRWD1, BSN, BTRC, BUD31, BZW1, C12orf43, C12orf76, C19orf33, C1RL, C1S, C20orf96, C2CD2L, C2CD4C, C3orf38, C3orf80, C4BPA, C6orf132, C6orf15, C6orf89, CA1, CAAP1, CABLES2, CACHD1, CACNA1B, CACNA1C, CACNA1D, CACNA1E, CACNA1G, CACNA1H, CACNA2D1, CACNA2D2, CACNB1, CACNB4, CACNG6, CALD1, CALHM5, CAMK2B, CAMKK2, CAMKV, CAMSAP2, CAMSAP3, CAMTA1, CAMTA2, CAND2, CAPN8, CAPN9, CAPZA2, CAPZB, CARD9, CASK, CASTOR1, CAVIN3, CBL, CBLN3, CBX5, CC2D1A, CCAR1, CCBE1, CCDC102B, CCDC116, CCDC12, CCDC127, CCDC141, CCDC15, CCDC152, CCDC158, CCDC160, CCDC175, CCDC66, CCDC7, CCDC73, CCDC88A, CCDC88B, CCDC9, CCNB3, CCNE1, CCR5, CCR6, CCSER1, CCT7, CCT8L2, CD109, CD163, CD180, CD209, CD46, CD58, CD6, CD7, CD81, CD82, CDC20, CDC25A, CDC42BPA, CDC42BPG, CDC42EP1, CDC7, CDCA7L, CDCP2, CDH16, CDH17, CDH5, CDH6, CDK10, CDK13, CDK9, CDKN2A, CDKN2B, CDPF1, CDRT15L2, CDS1, CEACAM18, CECR2, CELSR2, CEMIP, CENPC, CEP290, CEP295, CEP350, CEP57, CES4A, CFAP20DC, CFAP43, CFAP65, CFAP69, CFAP97, CFHR5, CHAD, CHAT, CHD2, CHD4, CHD6, CHD7, CHD8, CHD9, CHGA, CHGB, CHM, CHPT1, CHRD, CHRM1, CHRM3, CHRM4, CHRNA4, CHRNG, CHST15, CHST2, CHST3, CIC, CILP, CIMAP1B, CIMIP2A, CIT, CKAP2, CKAP5, CLASRP, CLCA4, CLDN14, CLEC2D, CLEC4A, CLIP2, CLRN1, CLSTN1, CLSTN3, CMYA5, CNGB1, CNNM2, CNTLN, CNTNAP2, CNTNAP3, CNTRL, COBL, COIL, COL16A1, COL1A2, COL21A1, COL27A1, COL5A1, COL6A2, COL7A1, COL8A1, COLGALT2, COPS6, COQ2, COX6A2, COX7A2, COXFA4L2, CPEB2, CPEB4, CPQ, CPSF1, CPSF4, CPT1A, CPT1C, CPXM1, CR1, CR2, CRAMP1, CRB2, CRH, CROCC, CRTC1, CRYBG2, CRYBG3, CRYGS, CSDC2, CSF1R, CSMD1, CTNND1, CTSA, CTU1, CUBN, CUEDC1, CWF19L2, CXADR, CXCR2, CXXC1, CXorf38, CYFIP2, CYGB, CYLC1, DAAM2, DAB2IP, DAP3, DAPK1, DAPK3, DAZAP2, DCAF1, DCAF11, DCAF6, DCBLD2, DCC, DCT, DCTN4, DCXR, DDX10, DDX3X, DDX60, DDX60L, DECR2, DEFA4, DEFB108B, DEFB135, DENND4C, DENND5A, DEPDC5, DERL3, DGAT2, DHRS9, DHX32, DHX34, DHX9, DIDO1, DISP1, DKK4, DLC1, DLEC1, DLGAP2, DMPK, DMRT1, DMXL2, DNAH14, DNAH17, DNAH2, DNAH3, DNAH6, DNAH8, DNAJC8, DNASE1L1, DNER, DNM1, DOCK1, DOCK10, DOCK3, DOCK4, DOCK7, DOK3, DRC3, DRD1, DSCC1, DSE, DSG4, DST, DSTN, DTNB, DUOX1, DUSP28, DUSP4, DUSP8, DUSP9, DYNC1I1, DYNC2H1, DYNC2I2, DYNLT5, DYRK1B, DYRK3, DYSF, DZANK1, DZIP1L, E2F1, EAF2, EBF4, ECHDC3, EDARADD, EFCAB12, EFEMP1, EFHC1, EGR2, EHD1, EHD2, EIF2A, EIF2AK1, EIF2AK2, EIF2D, EIF3J, EIF4ENIF1, ELF4, ELK3, ELOA, ELP2, EMILIN2, EML5, EML6, ENGASE, ENPEP, ENPP2, EP300, EP400, EPB41, EPB41L1, EPB41L3, EPB41L4B, EPB42, EPG5, EPHA10, EPHA2, EPHA4, EPHB6, EPHX3, EPN2, EPN3, EPX, ERBB2, ERBB4, ERCC6, ERG, ERLIN1, ERVW-1, ESRRA, EVC, EWSR1, EXD3, EXOC2, EXOC3L1, EXOC3L4, EXOSC10, EYS, F13B, F7, F8, FAF1, FAM111B, FAM135A, FAM13C, FAM178B, FAM181A, FAM193A, FAM194C, FAM20A, FAM220A, FAM81B, FAM91A1, FAM9A, FANCB, FANCM, FARP1, FAT1, FAT3, FAT4, FBLN2, FBN1, FBN3, FBRSL1, FBXL16, FBXO21, FBXO25, FBXO32, FBXO34, FBXW7, FCER1A, FCGR2B, FCHO2, FERMT2, FFAR2, FGF12, FGF13, FGF18, FGF2, FGFR2, FGFRL1, FHDC1, FHOD1, FIGN, FIGNL1, FIP1L1, FKBP1B, FKTN, FLG, FLG2, FLNA, FMN2, FMNL3, FMO4, FNDC3B, FNIP1, FOCAD, FOXC2, FOXD2, FOXE1, FOXK2, FOXP3, FOXRED2, FPGS, FRAS1, FRAT1, FRMD4A, FRMPD1, FRMPD2, FRMPD3, FRZB, FSCN3, FSIP2, FUBP3, FXR2, FZD8, G0S2, G6PC3, GABARAPL2, GABBR1, GABRD, GABRG2, GABRR2, GAL3ST2, GALNT18, GALNTL6, GAREM1, GARIN4, GAS2L3, GAS7, GATAD2A, GBA2, GCC2, GCGR, GCNA, GCNT2, GDAP1L1, GDPD5, GFAP, GFI1B, GFM2, GFRA4, GGA3, GIGYF1, GIMAP5, GIN1, GIPC1, GIT2, GJA3, GJB2, GLI1, GLI2, GLI3, GLRA2, GLRA3, GLYCTK, GLYR1, GMIP, GNAS, GNAT1, GNB3, GNG3, GNPTAB, GOLGA2, GOLGA6L2, GOLGA8R, GON4L, GP5, GPAM, GPATCH1, GPHRA, GPR150, GPR158, GPR45, GPR68, GPRC5C, GREB1L, GREM2, GRHL3, GRID2, GRIK2, GRIN2A, GRIN2C, GRIN2D, GRIN3B, GSC, GSE1, GTF3C1, GTF3C2, GTF3C4, GYG2, GYS1, H1-8, H2BC26, H3-5, HAPLN1, HAUS7, HBS1L, HCN1, HCN2, HCN3, HDAC11, HDAC6, HDAC9, HDHD5, HEATR3, HEATR5B, HECTD2, HECTD4, HECW2, HELZ2, HEPACAM, HERC1, HERC2, HERC5, HERPUD1, HERPUD2, HGD, HGSNAT, HHIPL1, HIP1R, HIPK1, HIPK2, HIVEP1, HIVEP2, HK2, HMG20B, HMGCS1, HMGXB3, HMGXB4, HMMR, HNRNPR, HOXD11, HOXD8, HS3ST6, HSD11B1L, HSF4, HSP90AA1, HSPA12B, HSPB8, HSPG2, HTRA1, HTRA3, HUWE1, ICAM3, ICOS, IER5L, IFNB1, IFNGR1, IFT52, IFT56, IGDCC4, IGF2R, IGSF10, IGSF9, IKBKB, IL13RA1, IL17RE, IL1RAPL1, ILF3, IMPDH1, INA, INAVA, ING2, INHBC, INO80, INPP5E, INPPL1, INSYN2B, INTS1, INTS11, IPO11, IPO13, IPO5, IQCE, IQSEC2, IRAG2, IRAK4, IRF3, IRS2, IRS4, IRX5, ISLR2, ISY1, ITGA11, ITGB2, ITPKA, ITPR1, ITPR3, IWS1, IYD, JADE3, JAK1, JARID2, JCAD, JMJD7-PLA2G4B, JUND, KALRN, KANK1, KAT2A, KAT5, KAT6A, KBTBD3, KBTBD4, KCNC4, KCNG1, KCNJ14, KCNK15, KCNQ1, KCNQ5, KCTD15, KDM2A, KDM4D, KDM8, KDR, KIAA0586, KIAA1210, KIAA1217, KIAA1614, KIF14, KIF18A, KIF18B, KIF26B, KIF4A, KIF5C, KIF6, KIFC3, KIRREL2, KLHL1, KLHL25, KLHL29, KLHL9, KLRF1, KLRK1, KMO, KMT2D, KMT5C, KNCN, KNDC1, KNL1, KNTC1, KRI1, KRT13, KRT25, KRT27, KRT3, KRT4, KRT6C, KRT74, KRT75, KRT77, KRTAP25-1, KRTAP29-1, KRTAP4-9, L1CAM, L3MBTL4, LAMA5, LAMB1, LAMB2, LAMB3, LAMB4, LAMC3, LBX1, LCLAT1, LCOR, LCP1, LEFTY2, LETM1, LGI4, LGMN, LHPP, LIF, LIG3, LILRA4, LILRB1, LIMCH1, LIN7C, LMO7, LMTK1, LNX1, LONRF2, LOXHD1, LPA, LPCAT2, LPP, LRATD2, LRCH4, LRFN5, LRGUK, LRIG3, LRP1, LRP11, LRP1B, LRP8, LRPPRC, LRRC15, LRRC27, LRRC31, LRRC7, LRRC73, LRRC74B, LRRC75A, LRRC75B, LRRIQ1, LRRK2, LRRTM4, LRTM1, LRWD1, LTBP2, LUZP4, LY6G6F, LY75, LYZL2, LZTS2, MACC1, MACO1, MACROH2A2, MAEA, MAEL, MAGEE2, MAGEH1, MALRD1, MAMDC4, MAML1, MAML3, MAOA, MAP1A, MAP2K4, MAP3K1, MAP7D1, MAP9, MAPKBP1, MAPRE3, MARCHF1, MARCHF10, MARCHF9, MARS1, MARVELD3, MAS1L, MAZ, MBD6, MBP, MBTPS1, MBTPS2, MC4R, MCAM, MCF2L, MCIDAS, MCM3AP, MCM4, MCM7, MDC1, MDFIC, MDGA2, MDN1, MED13, MED13L, MED22, MEGF8, MEIS1, METTL13, MFSD2A, MGAT5, MICALL2, MICOS13, MIDEAS, MIEF2, MINAR1, MINDY1, MIOS, MITD1, MKRN3, MKS1, MLC1, MLH1, MLH3, MLLT10, MLLT11, MLST8, MMEL1, MMP13, MMP15, MMP17, MMP21, MMP8, MMRN2, MORC3, MORN1, MOV10L1, MPI, MRE11, MRGPRF, MROH6, MRPL15, MRPL2, MSH3, MSH6, MSLN, MSS51, MSTN, MTA2, MTARC2, MTCL1, MTCL2, MTCL3, MTFMT, MTHFD2L, MTOR, MTR, MTUS2, MUC16, MUC2, MUC4, MVD, MXRA8, MYBPC1, MYBPC2, MYEF2, MYH11, MYH14, MYH6, MYH7, MYL5, MYO15A, MYO16, MYO18A, MYO6, MYOZ1, MYT1, MZF1, NAA80, NAAA, NAALADL1, NACA, NACAD, NACC2, NAGA, NAGS, NALCN, NAP1L1, NAP1L2, NAP1L5, NARF, NBEAL2, NBN, NCAN, NCAPD3, NCBP1, NCKAP5, NCMAP, NCOA5, NCOA7, NCR1, NDE1, NDST1, NDUFA12, NDUFS1, NEB, NECTIN3, NEDD4L, NELFE, NELL1, NEU2, NEU4, NEURL1B, NEUROD6, NFASC, NFATC1, NFE2L3, NFKB2, NFKBIA, NFKBIL1, NGF, NHSL1, NHSL2, NIBAN2, NIFK, NIM1K, NINL, NIPBL, NKAPL, NKD2, NKX1-1, NLGN4X, NLRC5, NLRP14, NLRP6, NMNAT1, NMRK2, NOP14, NOP58, NOS1AP, NOS3, NOSTRIN, NOTCH1, NOTCH2, NOTCH3, NOVA2, NPAS1, NPAS3, NPAT, NPC1, NPC1L1, NPHS1, NPHS2, NPRL2, NR4A1, NRG1, NRSN1, NSD1, NSD2, NTRK3, NUDT17, NUDT7, NUP107, NUP133, NUP153, NUP188, NVL, NXN, NXNL1, NYNRIN, OBI1, OBSCN, OCIAD2, ODAD2, OGA, OIT3, OLFM1, ONECUT3, OPN3, OR1A2, OR4D9, OR4M2B, OR4N2, OR4N5, OR51A7, OR52D1, OR52E6, OR52N5, OR5H1, OR6P1, ORC3, OSBP2, OSBPL11, OSBPL1A, OSBPL3, OSGEPL1, OSGIN1, OSGIN2, OTOF, OTOG, OTOGL, OTOP1, OTX2, OVGP1, P2RX2, P2RY1, P4HB, PAAF1, PABPC4, PAK5, PALM, PANK2, PARD3B, PARN, PARP10, PARP6, PASK, PATJ, PATZ1, PBX4, PCARE, PCBP3, PCDH10, PCDH11X, PCDH17, PCDH8, PCDHA1, PCDHA10, PCDHA12, PCDHA8, PCDHA9, PCDHB13, PCDHB6, PCDHB8, PCM1, PCNT, PCSK4, PCSK9, PCYT2, PDE2A, PDE4DIP, PDE8B, PDLIM5, PDLIM7, PDZD2, PDZD7, PEAK1, PFKFB3, PFKL, PGBD4, PGLYRP2, PGM1, PHF2, PHKB, PHLDB1, PHLDB3, PHLPP1, PHRF1, PIF1, PIGB, PIGG, PIGO, PIGQ, PIGV, PIH1D1, PIK3C2G, PIK3CA, PIK3R1, PIK3R2, PITPNM2, PIWIL1, PJA1, PKD1L1, PKHD1L1, PKP1, PLAAT4, PLAGL2, PLAT, PLCD3, PLD3, PLEC, PLEK2, PLEKHA7, PLEKHG3, PLEKHG7, PLEKHH3, PLK2, PLP2, PLPP4, PLVAP, PLXNA1, PLXNA2, PLXNA3, PLXNB1, PMF1, PMM2, PMS1, PNO1, PNPLA4, PNPLA7, PNPLA8, POC1B, PODN, POGLUT3, POLD1, POLN, POLQ, POLR3E, POLRMT, POU2AF2, POU2F2, POU6F1, PPFIA3, PPFIBP2, PPIAL4G, PPIG, PPL, PPM1B, PPP1R12C, PPP1R2, PPP1R3F, PPP2R2B, PPP2R2C, PPP2R5E, PRAM1, PRAMEF12, PRB4, PRDM1, PRDM12, PRDM15, PRDM2, PRDX3, PREX1, PRF1, PRKAG2, PRKCE, PRKCG, PRKCQ, PRKCZ, PRKD2, PRND, PROK2, PROX1, PRPF38A, PRPF4, PRPF6, PRR14L, PRR32, PRR35, PRRC2A, PRRC2C, PRRG1, PRSS37, PRUNE2, PSG6, PSMC1, PSMC3, PSMD1, PSMD11, PSME2, PTAFR, PTEN, PTER, PTGES2, PTK2B, PTK7, PTPN1, PTPN23, PTPN4, PTPRCAP, PTPRE, PTPRZ1, PXDNL, PXN, PYGM, RAB33B, RAB35, RAB3GAP1, RAB3GAP2, RAB9A, RALGAPA1, RALGAPA2, RALY, RAPGEF2, RAPGEF3, RASA1, RASA3, RASD1, RASGRP3, RASIP1, RB1, RBFOX3, RBL2, RBM19, RBM25, RBM28, RBM47, RBMXL2, RBPJ, RCBTB2, RCSD1, RDH12, REV3L, RFFL, RFPL3, RFX2, RGMA, RGPD3, RGS13, RGS19, RGS3, RGS9BP, RHBDD1, RHBDL1, RHOF, RIC1, RING1, RMP64, RNASEL, RNF123, RNF128, RNF220, RNF31, RNF5, RNFT2, ROR2, RP2, RPGRIP1L, RPL10, RPL22, RPP38, RPRD2, RPS16, RPS28, RPTOR, RPUSD4, RREB1, RRP8, RSBN1, RSBN1L, RSF1, RSPH6A, RSPO3, RTN3, RTN4R, RTN4RL1, RTP1, RUFY3, RUVBL1, RXRA, RYK, RYR3, S100A11, SAA2, SACK1E, SACK1F, SALL2, SAMD5, SAMM50, SAMSN1, SBF2, SBK1, SBNO2, SCAMP3, SCARF1, SCLT1, SCLY, SCN10A, SCN11A, SCN5A, SCN7A, SCN9A, SCNN1G, SCRN2, SCUBE1, SCUBE2, SDHB, SDK1, SDK2, SEC14L3, SEC14L4, SEC16A, SEC22C, SEC31A, SEC63, SEL1L, SEMA6B, SENP1, SEPTIN1, SERBP1, SESN2, SETD1B, SETD2, SETDB1, SETX, SF3B3, SGSM3, SH2D5, SH2D7, SH3D19, SH3PXD2B, SH3TC1, SHANK3, SHPRH, SIGLEC1, SIRPD, SIX2, SKOR1, SLC12A4, SLC12A8, SLC14A2, SLC15A1, SLC16A11, SLC16A13, SLC17A2, SLC18A2, SLC1A3, SLC1A4, SLC1A5, SLC23A1, SLC23A2, SLC25A14, SLC25A29, SLC25A38, SLC25A39, SLC25A48, SLC26A5, SLC26A6, SLC26A8, SLC26A9, SLC27A1, SLC2A5, SLC30A7, SLC30A9, SLC35A2, SLC39A10, SLC3A2, SLC43A1, SLC45A1, SLC47A1, SLC4A10, SLC4A3, SLC4A4, SLC60A1, SLC67A2, SLC6A8, SLC71A1, SLC7A10, SLC8A2, SLC9A3, SLC9A4, SLCO2B1, SLCO3A1, SLFN12L, SLFNL1, SLIT2, SLIT3, SLITRK4, SMAD2, SMARCA2, SMCHD1, SMPDL3A, SMYD1, SNAI1, SNAI2, SNAP47, SND1, SNX20, SNX21, SOBP, SORBS1, SORL1, SOST, SOWAHA, SOWAHB, SOX10, SOX11, SOX30, SP110, SPANXN1, SPATA13, SPATA2L, SPATA31D1, SPATA31G1, SPATA45, SPATC1, SPEN, SPINT1, SPIRE1, SPRED3, SPRY2, SPTAN1, SPTBN2, SPTBN4, SPTSSB, SPTY2D1, SRCAP, SREBF1, SRFBP1, SRGAP3, SRMS, SRP68, SRP72, SRRM2, SRRT, SSC5D, SSTR4, ST18, ST3GAL6, ST7, STAB1, STAB2, STAG1, STAM, STAMBPL1, STARD7, STARD9, STIP1, STK31, STK38L, STRN4, STX2, STXBP5, STYXL2, SULF1, SULT1B1, SULT1E1, SULT6B1, SVEP1, SVIL, SYBU, SYNCRIP, SYNE1, SYNE2, SYNGAP1, SYNGR3, SYNJ2, SYNM, SYT15, SYT4, SYT8, TACC2, TACR2, TAF1C, TAF2, TAF6, TALDO1, TANC1, TAOK2, TARBP1, TARS2, TARS3, TAS1R1, TAS2R5, TASOR, TBC1D10A, TBC1D22A, TBC1D5, TBC1D9, TBL1X, TBX15, TBXA2R, TCEA1, TCERG1, TCF3, TCP11, TCTN2, TDRD3, TDRD6, TECPR2, TELO2, TENM3, TENM4, TENT5C, TESPA1, TET2, TEX36, TFDP1, TFEC, TGIF1, TGM2, THOC5, THSD4, THYN1, TIAM1, TICAM1, TIMP3, TLR6, TLX2, TMCC2, TMED1, TMEFF2, TMEM121, TMEM132A, TMEM132B, TMEM164, TMEM183A, TMEM184A, TMEM190, TMEM39B, TMEM47, TMEM63C, TMEM9, TMEM92, TMPO, TNFSF9, TNK2, TNN, TNP2, TNPO3, TNRC18, TNRC6B, TNS1, TNS2, TNXB, TOP3A, TOR1B, TOX3, TP53, TPCN1, TPCN2, TPO, TRAF3IP2, TRAF7, TRAK1, TRAP1, TREML2, TREX2, TRIM17, TRIM25, TRIM3, TRIM37, TRIM45, TRIM48, TRIM64C, TRIO, TRIOBP, TRMT10C, TRPC3, TRPC4, TRPM6, TRPV1, TRPV4, TSC22D1, TSHZ3, TSKS, TSLIG3C, TSNARE1, TSPAN5, TSPYL5, TTC21A, TTC28, TTC3, TTC34, TTC6, TTC7A, TTLL11, TTLL12, TTN, TUBA8, TUBB, TUT7, TXLNB, TXNRD2, UBASH3B, UBE2O, UBE4B, UBQLN3, UBR4, UBR5, UCHL5, UCK2, UFL1, UGGT1, UGGT2, UHMK1, UMOD, UNC45A, UNC79, UPF3B, URGCP, USF3, USHBP1, USP1, USP10, USP14, USP19, USP24, USP28, USP35, USP39, USP46, USP9X, UST, UTP20, VAV2, VCAN, VCL, VCPIP1, VIL1, VIM, VIRMA, VKORC1, VPS13B, VPS13C, VPS13D, VRK2, VSIG2, VSIG8, VWA7, WBP1L, WDFY3, WDPCP, WDR45, WDR87, WHR1, WNK2, WNK4, WNT16, WRAP53, WRAP73, WWC3, WWP1, XAF1, XKR6, XKR8, XRN2, XYLT1, XYLT2, YARS1, YIF1A, YY1, ZAN, ZBED1, ZBTB11, ZBTB20, ZBTB21, ZBTB38, ZBTB4, ZBTB6, ZC3H12B, ZCCHC8, ZEB2, ZFHX2, ZFHX3, ZFP37, ZFP57, ZFP64, ZFP69B, ZFR2, ZFYVE26, ZGLP1, ZIC1, ZIC2, ZIC3, ZKSCAN4, ZMIZ2, ZMYM3, ZMYM5, ZMYND8, ZNF106, ZNF121, ZNF197, ZNF223, ZNF236, ZNF248, ZNF250, ZNF266, ZNF280D, ZNF30, ZNF320, ZNF365, ZNF366, ZNF407, ZNF414, ZNF417, ZNF420, ZNF433, ZNF442, ZNF445, ZNF469, ZNF484, ZNF512B, ZNF513, ZNF516, ZNF534, ZNF568, ZNF570, ZNF577, ZNF583, ZNF606, ZNF608, ZNF618, ZNF66, ZNF667, ZNF70, ZNF710, ZNF714, ZNF780B, ZNF790, ZNF800, ZNF831, ZNF837, ZNF90, ZNHIT2, ZNRF3, ZP1, ZSCAN23, ZSCAN29, ZSCAN31, ZSCAN5C, ZSWIM9, ZWILCH
Column: supp_mdw060_mdw060supp_table2.xlsx-Biopsy_SNVs_and_Indels-ensid
Caption: Supplementary Data

Paper: PMC4843189 (part 1 of 2)
